Gene lists read by software from the paper's tables and supplementary files (Rummagene). Names were converted to human gene symbols, whatever the organism studied; row order is not kept.

Genes (125): CTNNB1, LYZ, ACTB, ANP32E, KRT19, CD40, KLF6, BCL2A1, KRT7, ABCG1, ITGA11, CD24, FABP5, APOE, GLUL, B2M, KLRB1, ADAMTS4, LRRC32, CD68, SDC1, ITGA5, CD9, CD3D, PLLP, ACAT2, CD3G, TM4SF1, ALCAM, ICAM4, A2M, ACTN1, ABCG2, PBXIP1, KLRD1, PARP1, AQP3, FXYD2, CD27, LGALS3, FCGR3A, MCAM, CCNA2, B4GALT5, RTN4, IL7R, CPM, ABRACL, ABCC3, SPN, IL2RA, ACTL6A, TSPAN7, CADM1, CD83, CDH1, CD38, CD34, ADAM15, CCL3, KIT, SOX9, CD37, CCR6, ENG, ABI2, CD74, CD14, CDH5, NRP1, CYP2C9, SLC2A2, A1BG, CDC20, ACADS, ADI1, CD8A, AKAP12, ARL14, PECAM1, ADAMTS1, TSPAN13, CD44, CD99, ICAM1, HPRT1, MAGEA4, EPCAM, IL3RA, AKAP1, NES, ADAMTS5, ANXA5, CD4, ANPEP, CXCR4, ANXA1, ACTA2, AADAC, ANXA11, RHAG, ITGB1, TSPAN12, CDH2, UCHL1, ITGA6, CCR7, LRP1, IL6ST, CYP17A1, PTPRC, VWF, MYC, TF, ACVRL1, SLC44A1, AFP, THY1, FLT1, CD46, ALDH1A1, ITGA1, ECM1, KRT18, EZR
Column: CAM4-13-e6736-s006.docx-0-Table_S4_Marker_gene_in_subpopulation_of_HCC_patients

Genes (38): PREX1, HOOK3, ARHGAP27, MYH9, SHROOM2, ARHGEF3, CLIP2, DOCK2, SORBS2, OPHN1, PKD2, TIAM1, FGD6, BIRC5, ABR, GSN, MARCKS, ARAP3, FLNA, VCL, FGD4, PALLD, RASAL2, KIF3C, MYO1E, NCK2, EZR, EPB41L2, SYNPO, ARHGAP29, TOP2A, ARHGAP10, NOTCH2, RHOF, RAPGEF5, FSCN1, MYH10, STK38L
Column: CAM4-13-e6736-s012.docx-0-Table_S5_Mitotic_spindle_pathway_in_NGF_NGFR_differential_expressed_patients

Paper: PMC10905245
